Gene lists read by software from the paper's tables and supplementary files (Rummagene). Names were converted to human gene symbols, whatever the organism studied; row order is not kept.

Genes (239): ACO1, ACSF2, ACSL3, ACSL4, ACVR1B, AGPAT3, AIFM2, AKR1C1, AKR1C2, AKR1C3, ALB, ALOX12, ALOX12B, ALOX15, ALOX15B, ALOX5, ALOXE3, ANGPTL7, ANO6, ARRDC3, ASNS, ATF3, ATF4, ATG13, ATG16L1, ATG3, ATG4D, ATG5, ATG7, ATM, ATP5MC3, ATP6V1G2, AURKA, BACH1, BAP1, BECN1, BID, BMAL1, BNIP3, BRD4, CA9, CAPG, CARS1, CAV1, CBS, CD44, CDKN1A, CDKN2A, CDO1, CEBPG, CHAC1, CHMP5, CHMP6, CISD1, CISD2, CS, CXCL2, CYBB, DDIT3, DDIT4, DNAJB6, DPP4, DRD4, DRD5, DUOX1, DUOX2, DUSP1, EGFR, EGLN2, EIF2AK4, EIF2S1, ELAVL1, EMC2, ENPP2, EPAS1, FADS2, FANCD2, FBXW7, FH, FLT3, FTH1, FTL, FTMT, G6PD, GABARAPL1, GABARAPL2, GABPB1, GCH1, GCLC, GDF15, GLS2, GOT1, GPT2, GPX2, GPX4, HAMP, HAVCR1, HBA1, HELLS, HERPUD1, HIC1, HIF1A, HILPDA, HMGB1, HMOX1, HNF4A, HRAS, HSD17B11, HSF1, HSPA5, HSPB1, IDH1, IFNG, IL33, IL6, IREB2, ISCU, JDP2, JUN, KEAP1, KLHL24, KRAS, LAMP2, LONP1, LPCAT3, LPIN1, LURAP1L, MAFG, MAP1LC3A, MAP3K5, MAPK1, MAPK14, MAPK3, MAPK8, MAPK9, MIOX, MT1G, MT3, MTDH, MTOR, MUC1, MYB, NCF2, NCOA4, NF2, NFE2L2, NFS1, NGB, NNMT, NOS2, NOX1, NOX3, NOX4, NOX5, NQO1, NRAS, OTUB1, OXSR1, PANX1, PCK2, PEBP1, PGD, PHKG2, PIK3CA, PLIN2, PLIN4, PML, PRDX1, PRDX6, PRKAA1, PRKAA2, PROM2, PSAT1, PTGS2, RB1, RELA, RGS4, RIPK1, RPL8, RRM2, SAT1, SCD, SCP2, SELENOS, SESN2, SETD1B, SIRT1, SLC1A4, SLC1A5, SLC2A1, SLC2A12, SLC2A14, SLC2A3, SLC2A6, SLC2A8, SLC38A1, SLC3A2, SLC40A1, SLC7A11, SLC7A5, SNX4, SOCS1, SP1, SQSTM1, SRC, SRXN1, STAT3, STEAP3, STMN1, TF, TFAP2C, TFR2, TFRC, TGFBR1, TLR4, TMBIM4, TNFAIP3, TP53, TP63, TRIB3, TSC22D3, TUBE1, TXNIP, TXNRD1, UBC, ULK1, ULK2, VDAC2, VEGFA, VLDLR, WIPI1, WIPI2, XBP1, YWHAE, YY1AP1, ZEB1, ZFP36, ZFP69B, ZNF419
Column: medi-103-e38134-s001.docx-0-ABCC1

Genes (34): ADAMTS9, ADM, ANGPTL4, CCL8, CLN6, CX3CR1, DDIT4, F2RL3, FKBP5, GATB, GPR4, HILPDA, IFIT1, IL33R, INHBB, IRAK3, MPZL2, MT1A, MT1G, MT1X, MT2A, MX1, NAGA, NLGN1, OAS3, PELI3, PLEKHA6, RAB7B, RIGI, S100A4, SLC39A14, SYTL3, ZDHHC9, ZNF618
Column: medi-103-e38134-s002.docx-0-id

Paper: PMC11081628
